Paper: PMC12749863
Source: Rummagene, which extracts columns of genes from supplementary tables. Genes are given as human symbols even where the study used another organism, and not in the table's order.

Column: 41598_2025_Article_29017.nxml-Table_1-Name
Genes (10): CALM3, MYL9, MYL12B, CALML3, CALML5, CALML4, CALML6, TTN, MYL2, MYLK2
